Paper: PMC2669484
Source: Rummagene, which extracts columns of genes from supplementary tables. Genes are given as human symbols even where the study used another organism, and not in the table's order.

Column: 1471-2105-10-62.nxml--Luo
Caption: in prostate cancer patients, resulting in ordered lists of upregualated genes shown in Table **3**  Top-25 prostate cancer gene listsHPNSLC25A6EEF2SATNME2LDHACANXNACAFASNSND1KRT18RPL15TNFSF10SERP1GRP58ALCAMGDF15TMEM4CCT2SLC39A6RPL5RPS13MTHFD2G3BP2UAP1
Genes (24): RPL36AL MARCKS ITPR3 TRAM1 ATF5 TFF3 MYC ZHX2 DDB2 CYP1B1 LGALS3 NME1 OS9 CCND2 GCSH TRAP1 YTHDF3 TFCP2 WT1 PCDHGC3 AMACR DYRK1A BRCA1 HPN

Column: 1471-2105-10-62.nxml--Welsh
Genes (22): SLC19A1 UAP1 HPN ACADSB KRT7 PDIA3 PPIB GDF15 FASN MRPL3 SGMS1 CANX ENTPD6 DAPK1 NME1 KRT18 AMACR ANK3 PRSS8 PPP1CA HACD2 CNPY2

Column: 1471-2105-10-62.nxml--Dhana
Genes (22): GDF15 NME1 ELOA CALR STAT6 PPIB AMACR LMAN1 ATP6V0B SLC19A1 OGT FASN MAOA UAP1 SLC7A5 EIF4A1 GUCY1A1 EEF2 KRT18 HPN SND1 ALCAM

Column: 1471-2105-10-62.nxml--True
Genes (25): AP3S1 TBCB EEF2 MRPL3 HPN SNX4 MTHFD2 GDF15 PSAP RAD23B CCNG2 G3BP1 LIG3 EPRS1 SLC25A6 AIMP2 NME2 NSMAF RAN NME1 PRKACA CBX3 AMACR CCT2 COX6C

Column: 1471-2105-10-62.nxml--Singh
Genes (25): KRT18 LDHA RPL15 MTHFD2 NME2 RPS13 SLC39A6 HPN NACA TNFSF10 SERP1 CNPY2 PDIA3 ALCAM UAP1 G3BP2 RPL5 EEF2 SLC25A6 FASN SND1 GDF15 SAT1 CANX CCT2
